Paper: PMC11258474
Gene lists read by software from the paper's tables and supplementary files (Rummagene). Names were converted to human gene symbols, whatever the organism studied; row order is not kept.

Column: ACEL-23-e14173-s001.docx-1-Probe_ID
Genes (26): ACE ADRA1A ADRB1 ADRB2 AGTR1 CA1 CA2 CACNA1B CACNA1C CACNA1D CACNA1F CACNA1H CACNA1I CACNA2D1 CACNA2D2 CACNB1 CACNB2 CACNB3 CACNB4 CACNG1 KCNH2 KCNMA1 PPARG SLC12A1 SLC12A2 SLC12A3

Column: ACEL-23-e14173-s001.docx-6-ProbeID; ACEL-23-e14173-s001.docx-6-Gene
Genes (16): ACE ADRA1A ADRB1 ADRB2 AGTR1 CACNA1C CACNA1H CACNA1S CACNA2D1 CACNB2 CACNB3 KCNH2 KCNMA1 PPARG SLC12A1 SLC12A2
